Source: Rummagene, which extracts columns of genes from supplementary tables. Genes are given as human symbols even where the study used another organism, and not in the table's order.

Genes (20): ACO1, CISD1, CISD2, CP, FTH1, FTMT, HMOX1, IREB2, NCOA4, NFS1, PCBP1, PHKG2, PROM2, SFXN1, SLC11A2, SLC25A28, SLC39A14, SLC40A1, TF, TFRC
Column: 41569_2022_Article_735.pdf-6-Gene

Paper: PMC9252571
